Paper: PMC4989457 (part 2 of 6)
Source: Rummagene, which extracts columns of genes from supplementary tables. Genes are given as human symbols even where the study used another organism, and not in the table's order.

Column: 13073_2016_339_MOESM3_ESM.xls-KIRC_T-hugo_id
Genes (442): AACS, ABCA2, ABCB9, ABCD3, ABCG1, ACADSB, ACE, ACOT11, ACSF2, ACSL1, ADAM9, ADIPOR1, ADPRH, AGO1, AGPAT1, AGTPBP1, AKAP7, ALDH18A1, ALDH1L1, ALDH1L2, ALG10B, ALKBH8, AMD1, AMMECR1, AMZ2, ANKFY1, ANKIB1, ANKRD28, ANO10, AOX1, AP1B1, AP2A1, APLP2, ARHGAP19, ARHGAP28, ARHGAP32, ARHGAP44, ARHGEF15, ASB3, ATF7, ATG4A, ATL2, ATOSA, ATP2B1, ATP2B2, B4GALT6, BCL2L2, BCL6, BIVM, BNC2, BTBD8, C5AR2, C5orf22, CA12, CACNA1D, CACNB2, CASP10, CAV1, CCDC82, CCNC, CCR6, CD200R1, CD99L2, CDH1, CDH11, CDKL2, CEPT1, CFAP91, CHD1L, CHIC1, CHM, CHP1, CLCN4, CLCN6, CLCN7, CLIP4, CMKLR1, CNDP2, COL4A3, COPB2, CPEB2, CPEB4, CPM, CPNE2, CPNE8, CRPPA, CSF2RB, CTDSPL2, CTNNBL1, CWF19L1, CYB561, CYFIP1, CYP4V2, CYTH1, DCAF7, DDX6, DENND1A, DHRS13, DHX32, DHX35, DHX57, DNAI7, DNAJB2, DNAJC24, DOCK4, DOCK8, DOP1B, DTX3L, DYNC1LI2, ECT2, EDA, EGF, EIF4H, ELOVL7, ELP3, EOGT, EPB41L5, EPS15, EPS8, ERLIN1, ERMAP, ERMARD, ESRRG, EVI5, EXOC2, FAM135A, FAM78B, FANCE, FAXDC2, FBXL2, FBXL5, FBXO3, FBXW7, FCHO2, FCSK, FKBP5, FNIP1, FNTB, FRS2, FTO, FZD6, GAB3, GAL3ST4, GAPVD1, GCNT2, GFM1, GHR, GLS2, GMFB, GNA13, GPD2, GPT2, GRAMD1C, GSKIP, HACE1, HAUS6, HDAC11, HHAT, HMGCS1, HPGD, HPS3, HSD17B4, HSPA1L, IBTK, IFNLR1, IKZF2, IL18BP, IL20RB, INPP4A, INTS14, INTS9, IPCEF1, IRAK4, IST1, ITGA2, ITPRIP, KAT7, KCNAB1, KCNJ15, KCNN3, KHK, KIAA0930, KIF21A, KITLG, KLHL12, KLHL7, KPNA6, KREMEN1, LAMB3, LANCL1, LARS1, LARS2, LGR4, LIMA1, LIN54, LIPA, LMBRD1, LMLN, LNX1, LRP2BP, LRRC75A, LRRC8A, LYRM9, MAGT1, MAP4, MAP4K3, MAPKBP1, MBNL2, MBOAT1, MBTPS1, MBTPS2, MDM2, MDM4, MED23, MERTK, MFN2, MID1, MITF, MKRN2, MME, MOB3A, MORN4, MTF2, MTM1, MTR, MVK, MYO5C, MYRIP, NAT10, NAXD, NCEH1, NCOA4, NDRG1, NEK4, NF2, NFIA, NIPA1, NKIRAS1, NLGN4X, NMD3, NR3C2, NRAS, NSF, NSUN2, NSUN7, NT5C3A, NUBPL, OGDH, OGDHL, OGFOD1, OLFM2, PAQR3, PARN, PCDHGA9, PCDHGB5, PDE7A, PDE8A, PDE8B, PDGFC, PDSS2, PEG3, PEX14, PFKM, PGCKA1, PIGB, PIGG, PIH1D2, PIK3AP1, PIP5K1B, PITPNB, PKM, PKN2, PLA2G15, PLEC, PLEKHB2, POLK, PPME1, PPP3CA, PPP6R3, PRKCI, PRMT3, PRTFDC1, PSAP, PSMD2, PTCH1, PTPDC1, PUS7, PYROXD1, QTRT2, RAB36, RAD52, RALB, RALGPS2, RAPGEF1, RASGRP1, RBL2, RBPJ, RC3H2, RCAN1, RCBTB2, RLF, RMI1, RNF170, RNF185, RNF38, RNGTT, RPS6KA1, RPS6KA2, RPTOR, RRN3, SACM1L, SAMD12, SCLY, SEC61A1, SELL, SEMA4F, SENP2, SFR1, SGPL1, SH2D4A, SH3BP4, SHOC2, SHTN1, SINHCAF, SLC12A8, SLC18B1, SLC23A2, SLC25A30, SLC25A36, SLC26A4, SLC37A2, SLC37A3, SLC38A9, SLC39A10, SLC3A1, SLC8A1, SLCO2B1, SLFN13, SLK, SMAD3, SMAP2, SND1, SNX13, SP1, SPIRE1, SRBD1, SRC, SRPK1, ST6GALNAC3, STK38L, STK4, SUCO, SUGCT, SULT1A3, SYBU, SYTL4, TARS1, TBC1D13, TBC1D14, TBC1D15, TBC1D22B, TBC1D23, TBCK, TBL1XR1, TCF12, TDP2, TESK2, TET2, TFRC, TGM2, TLN2, TM6SF1, TMEM135, TMEM143, TMEM232, TNFRSF10C, TNFRSF1B, TNFSF15, TNPO1, TOM1L2, TRIM68, TSLIG3A, TSPAN12, TSSC4, TTBK2, TTC27, TTC39B, TUBD1, TUBGCP2, TXNDC16, TXNIP, UBA3, UGP2, UHRF1, UQCC1, USP10, USP2, USP3, USP30, VIPR1, VMP1, VPS50, VRK2, WARS2, WDHD1, WDR72, WDR75, WNT2B, WWC3, XPO7, YTHDF3, ZBTB43, ZCCHC7, ZDHHC5, ZEB1, ZFP1, ZFYVE16, ZMYM6, ZNF141, ZNF146, ZNF260, ZNF274, ZNF30, ZNF395, ZNF419, ZNF433, ZNF445, ZNF473, ZNF540, ZNF549, ZNF566, ZNF57, ZNF583, ZNF596, ZNF606, ZNF680, ZNF772, ZNF805, ZNF844, ZSCAN20, ZWILCH, ZYG11B

Column: 13073_2016_339_MOESM3_ESM.xls-KIRP_N-hugo_id
Genes (514): ABCA2, ABCA6, ACER3, ACKR2, ACOT11, ACOT7, ACOT9, ACTA2, ADARB1, ADGRA2, AHCYL2, AHRR, AKAP7, AKIP1, ALDH1L2, ALDH3B1, ALG6, AMPD3, ANGPTL4, ANK1, ANKRD16, ANO5, ANO9, AOX1, AP3B2, APOL4, ARHGAP44, ARHGEF15, ARHGEF26, ARHGEF3, ARMC10, ARMC8, ASB2, ASIC1, ASPH, ATAT1, ATRN, B3GAT1, BAIAP3, BATF2, BBOX1, BBS4, BCL11B, BGLAP, BIN1, BMP4, BOLA2, C10orf88, C20orf204, C3orf18, CABYR, CACNB4, CADM1, CALD1, CALHM2, CAPN3, CARMIL2, CASP1, CASS4, CBFA2T3, CBS, CCDC102B, CCDC110, CCDC18, CCDC91, CCL28, CCNI2, CD200, CD28, CD300LF, CD84, CDIP1, CDKN2A, CELF2, CENPK, CEP83, CES4A, CFAP43, CHAMP1, CHEK1, CHEK2, CHKB, CHN1, CHN2, CHRD, CHST11, CIITA, CIT, CLEC1A, CLEC4A, CLEC5A, CLEC7A, CLK2, CMTR2, CNOT6L, CNTD1, COASY, COL16A1, COL4A6, COL8A1, COLEC11, COLGALT2, CORIN, COX20, CPEB3, CPNE5, CPT1C, CRISPLD1, CSPP1, CYB5R2, CYB5R5, CYP20A1, CYP26B1, CYP2R1, CYP3A5, CYRIB, DCAF4, DENND5B, DENND6B, DGCR6, DGKH, DIDO1, DIO2, DLG2, DMTN, DNAI7, DNAJC27, DNASE1L3, DNMT3B, DOK1, DPF3, DRC4, DTL, DUOX1, E2F5, EBF1, ECHDC1, EDA, EDNRA, EFCAB6, EIF4E3, ELAPOR1, EMID1, ENAH, ENDOV, ENO3, ENTPD1, ESR1, ESRRG, ETV1, EXO1, EZH2, F3, FAM161A, FAM184A, FAM76A, FAM86B1, FASTKD2, FBLIM1, FBLN1, FBLN7, FBXL16, FBXO5, FBXO9, FBXW2, FCGR2C, FCHO1, FCRLB, FEZ1, FGD2, FGF13, FGF14, FHL1, FHL3, FLT3LG, FMNL3, FOXP1, FSAF1, GAB3, GATA3, GBA1, GCNT1, GINS3, GJC1, GLS, GLYATL1, GOLM1, GPATCH2, GPC3, GPD1, GPR34, GPR85, GPRASP1, GPT, GRSF1, GRTP1, GSTA4, HACD4, HAUS8, HDAC8, HELLS, HEMK1, HJURP, HNMT, HROB, HSD11B1L, HSD17B1, HSPA1L, HYAL3, ICE2, IFRD1, IGF1, IGF2BP3, IL17RE, IL18BP, INHBA, INMT, IQSEC2, ITGA7, ITGBL1, ITPRIPL1, IYD, JAM2, KBTBD4, KCNAB2, KCNIP2, KCNJ15, KCTD15, KHK, KIF1B, KIF20A, KIF27, KIF5C, KLHL3, KLRK1, KRABD4, KRTCAP3, LAMA4, LEF1, LETM2, LHX6, LILRB1, LIMA1, LMF1, LNPEP, LNX1, LONRF3, LOX, LPXN, LRRC37B, LRRC75A, LRRFIP2, LZIC, MAMSTR, MANEAL, MAP3K13, MARK1, MCF2L, MECOM, MEI1, MEST, METTL17, MFAP2, MFAP4, MGA, MKNK1, MMP23B, MMP28, MNMIP1, MON2, MORN1, MOXD1, MPHOSPH9, MPL, MRO, MROH8, MTERF1, MUTYH, MYBL1, MYH14, MYO18A, MYO1C, NASP, NBPF11, NCKAP1L, NCKIPSD, NCS1, NEB, NEK2, NEMP1, NEXN, NGEF, NLGN3, NMRK1, NR4A2, NTAQ1, NTM, NTRK2, NUDT6, ODAD3, OGDHL, OGT, OLFM2, OLFML1, OPA1, OSBP2, OXCT1, P2RY2, PAPSS2, PARP2, PBRM1, PCDH18, PCGF3, PCOLCE, PDE3B, PDE7A, PDGFA, PDLIM4, PDLIM7, PDP1, PDPN, PEAR1, PELI3, PFKFB4, PID1, PKD1L2, PKIB, PKMYT1, PLK4, PMS2, PNKD, PNPLA7, PPFIA3, PPFIBP2, PPIG, PPIP5K1, PPP1R16A, PRELP, PRKCQ, PRLR, PROC, PRR29, PRRT2, PRX, PSD4, PSMC3IP, PTAFR, PTGIS, PTGR2, PTK6, PTPDC1, RAB17, RAB3GAP2, RAB3IP, RABEPK, RABGEF1, RACGAP1, RALGPS2, RASGRP3, RBM12, RCAN2, REEP1, RERG, RGL1, RGS14, RGS9, RHOT1, RINL, RIPK1, RNF150, RNF168, RPL9, RPS6KA5, RUMY4, RXYLT1, S1PR5, SAMD3, SCAMP5, SCNN1A, SCUBE2, SELENOO, SEMA6B, SERHL2, SERPINF1, SFXN4, SH2D1A, SH3KBP1, SHF, SIGLEC1, SINHCAF, SIRPB2, SKA1, SKA2, SKA3, SLAMF6, SLC11A2, SLC14A1, SLC19A1, SLC25A18, SLC25A19, SLC25A45, SLC25A51, SLC29A2, SLC2A5, SLC34A2, SLFN13, SLFNL1, SLK, SMARCA2, SMOC2, SMPD3, SP140, SPDYE8, SPTBN4, SRGAP2, SRRD, SSC4D, STK38L, STKLD1, STXBP5, SULT1A3, SYT2, TAL1, TAOK1, TBC1D15, TBC1D7, TC2N, TCTN2, TFEC, TGFBRAP1, TGM1, THAP4, THEMIS, THSD4, TIAM1, TIE1, TJP3, TLCD1, TM6SF1, TMC5, TMEM106A, TMEM266, TMEM45A, TMEM71, TMOD1, TNFAIP8, TNS3, TPCN2, TRAF1, TRAF3, TRDMT1, TRERF1, TRIM36, TRIM39, TRIM46, TRIM69, TSNAXIP1, TTC39A, TTLL9, TUBB3, UBA3, UHRF1, USHBP1, USP2, USP46, WASF3, WASHC2A, WDR13, WDR62, WDR83, WIPF2, WNK4, WNT2B, WNT4, WSCD1, XRCC4, ZBTB22, ZBTB45, ZCCHC10, ZDHHC11, ZDHHC4, ZEB1, ZFP62, ZFPM2, ZKSCAN2, ZNF138, ZNF154, ZNF227, ZNF239, ZNF385A, ZNF415, ZNF419, ZNF439, ZNF461, ZNF485, ZNF493, ZNF496, ZNF502, ZNF557, ZNF573, ZNF585A, ZNF586, ZNF596, ZNF605, ZNF619, ZNF707, ZNF711, ZNF761, ZNF813, ZNF823, ZNF827, ZNF844, ZNF880, ZNG1A

Column: 13073_2016_339_MOESM3_ESM.xls-KIRP_S-hugo_id
Genes (311): ABCA6, ADCY4, AFAP1L2, AGAP4, AKAP7, ALKBH6, ALPL, ALS2CL, AMT, ANGPTL4, ANK1, ANKRD29, AP3B2, AP4S1, APOL4, AQP7, ARHGAP11A, ARHGAP44, ARMC6, ASB2, ASIC3, ASPH, ATP2A1, ATP8B3, BCAR3, BID, BIN1, BRSK1, BTN2A1, BUB1, C7orf25, CACNB2, CALD1, CAMK2B, CAPNS1, CAPS2, CASZ1, CATSPERG, CBFA2T3, CCDC102B, CCDC110, CCDC148, CCND3, CCNDBP1, CD274, CD44, CD53, CDH23, CDHR2, CDKN3, CENPO, CFAP43, CHRFAM7A, CHRNB1, CIT, CKMT1B, CLCN2, CLDN15, CLDN7, CLEC1A, CLEC4A, CLK1, CLK4, CNTD1, COASY, COL16A1, CRACD, CRACR2B, CRLS1, CTF1, CTSK, CYB5R2, CYTH4, DCLK1, DEPDC1, DGAT2, DIPK1B, DLG2, DNAAF1, DNAI7, DOK7, DPF3, DTNB, EBF1, ECI2, EDA, EDN1, EEF1AKMT1, EFHB, EGFLAM, ENAH, EPOR, EPS8L1, ERAP2, ETFBKMT, ETV7, EXD3, EXO1, EXOC3L1, FAM184A, FAM90A1, FBLIM1, FBXL13, FBXL16, FBXL2, FGF13, FHL1, FOXM1, GARIN2, GARIN5A, GATA2, GBP3, GDPD3, GFER, GINS3, GNAL, GOLM1, GPATCH2, GPR132, GPR35, GPR85, GPSM1, GRAMD1C, GREB1, GTF2IRD2B, GTSE1, HDAC9, HELLS, HJURP, HLA-G, HMMR, HRH1, HSD17B1, IBA57, IGF2BP3, IKBKG, IL18BP, ITGBL1, IYD, JAM2, KBTBD4, KCNAB1, KCNJ15, KCNMB3, KIAA1549, KIF20A, KIF5C, KLHDC1, KLHL13, KLRD1, KRABD4, KRTCAP3, LAG3, LAMA3, LARGE2, LCK, LCOR, LIPG, LRRC8D, LUC7L, LZIC, MECP2, MEF2B, MEST, METTL17, MIEF2, MMAB, MMP28, MPV17L, MSANTD2, MTHFD2L, MTRR, MTURN, NAGS, NASP, NCAPG, NCAPH, NCF2, NEB, NECAB1, NEK2, NOSTRIN, NPHP1, NRGN, NSUN7, OAS1, OBSCN, OLFM1, ORC1, P2RY6, PAFAH1B1, PAPSS2, PARP2, PASK, PAX6, PBX4, PCOLCE, PDE6G, PDE7B, PDGFA, PDP1, PGF, PGP, PIMREG, PKD1L2, PLAU, PMP22, PPIG, PRELID2, PRICKLE1, PRKACB, PROCA1, PRR29, PRR5L, PRSS16, PSPH, PSRC1, PTER, PTPDC1, QRICH2, RAD54L, RASA2, RASD2, RASL12, RBM24, RBPMS, RC3H1, RCAN1, RINL, RMND1, RPGRIP1L, RPL14, RPL9, RSKR, RUNX2, SCRIB, SCUBE2, SEC61A2, SECTM1, SEPTIN1, SERHL2, SH2D1A, SH2D2A, SH2D3C, SIGIRR, SIRT3, SKA1, SKA3, SLAMF6, SLC12A8, SLC13A3, SLC25A18, SLC26A1, SLC34A2, SLC43A3, SLC4A11, SLC51A, SLK, SMARCD3, SNRNP70, SPTBN4, SRCIN1, SRGAP3, SRR, STMN1, STRIP1, SUGCT, SUPT3H, SYTL4, TBC1D15, TBP, TCEANC, THAP4, THEMIS, TICRR, TJP3, TLCD5, TLR9, TMEM198, TMEM266, TMEM51, TMSB15B, TNFRSF10C, TPM1, TRABD2A, TRAF1, TRAF3, TRIM11, TTC13, TTN, UBL7, UHRF1, ULK3, UPB1, UPF3B, VAMP1, ZBTB48, ZBTB49, ZFYVE28, ZHX3, ZIK1, ZNF222, ZNF385A, ZNF439, ZNF493, ZNF557, ZNF565, ZNF596, ZNF658, ZNF662, ZNF844

Column: 13073_2016_339_MOESM3_ESM.xls-KIRP_T-hugo_id
Genes (328): ABCA6, ACHE, ACKR1, ADAP1, AFAP1L2, AFF2, AGAP4, AKAP7, ALDH1L2, ALKBH6, ALPL, ALS2CL, AMT, ANGPTL4, ANK1, ANKRD29, AP3B2, AP4S1, APOL4, ARHGAP11A, ARID3B, ARMC6, ASB2, ASIC3, ASPH, ATP6V1G2, ATP8B3, ATXN7L3, BCAR3, BIN1, BRSK1, BUB1, C7orf25, CACNB2, CAD, CALD1, CAMK2B, CAPS2, CASP1, CASZ1, CATSPERG, CBFA2T3, CCDC102B, CCDC110, CCDC148, CCND3, CCNDBP1, CD274, CD4, CD44, CDHR2, CDKN3, CEP55, CFAP43, CHRFAM7A, CHRNB1, CKMT1B, CLCN2, CLDN15, CLDN7, CLEC1A, CLEC4A, CLHC1, CLK1, CLK4, CNEP1R1, CNTD1, COL16A1, CRACD, CRACR2B, CRLS1, CTF1, CYB5R2, CYP26B1, CYTH4, DBF4, DEPDC1, DIPK1B, DNAAF1, DNAH9, DNAI7, DNMT1, DOK7, DPF3, DTNB, DUOX1, DUS2, EBF1, ECI2, EDN1, EEF1AKMT1, EFHB, EGFLAM, ELAPOR1, ENAH, EPOR, EPS8L1, ERAP2, ETFBKMT, EXD3, EXO1, EXOC3L1, FBLIM1, FBXL13, FBXL16, FBXL2, FCHO1, FERRY3, FGF13, FHL1, FNTB, FOSL2, FOXM1, GARIN2, GATA2, GBP3, GDPD3, GFER, GFRA1, GINS3, GNAL, GNB1L, GOLM1, GPATCH2, GPR132, GPR35, GPR85, GPRASP2, GPSM1, GRAMD1C, GREB1, GTF2IRD2B, HJURP, HLA-G, HMMR, HNMT, HRH1, HSD17B1, IBA57, IGF2BP3, IKBKG, IL18BP, IPCEF1, ITGBL1, JADE1, JAM2, JARID2, KBTBD4, KCNAB1, KCNJ15, KIAA1549, KIF20A, KIF5C, KRABD4, KRTCAP3, LAG3, LAMA3, LARGE2, LCOR, LEMD2, LIPG, LUC7L, LZIC, MAP3K8, MCM8, MECP2, MEF2B, MEST, METTL17, MIEF2, MLXIPL, MORN4, MPV17L, MSANTD2, MTERF1, MTHFD2L, MTURN, NAGS, NASP, NBPF10, NCAPG, NCAPH, NCF2, NCKAP1L, NEB, NECAB1, NEK11, NOSTRIN, NPHP1, NRGN, NSUN7, OAS1, OBSCN, OLFM1, OLFML1, ORC1, P2RY6, PAFAH1B1, PARVG, PASK, PAX6, PBX4, PCGF5, PDE4D, PDE5A, PDE6G, PDE7B, PDGFA, PGF, PGP, PIDD1, PIK3CD, PKD1L2, PLAU, PLCD1, PMP22, PPIG, PPP2R3C, PRELID2, PRELP, PRICKLE1, PRKACB, PRMT2, PROCA1, PRR29, PRR5L, PRSS16, PSRC1, PTER, PYROXD1, QRICH2, RASA2, RASA3, RASD2, RBM24, RBPMS, RC3H1, RCAN1, RINL, RMND1, RPGRIP1L, RPL14, RPL9, RSKR, SCARF1, SCRIB, SCUBE2, SEC61A2, SECTM1, SEMA7A, SEPTIN1, SERHL2, SIGIRR, SIRT3, SKA1, SKA3, SLC12A8, SLC25A18, SLC26A1, SLC34A2, SLC35D4, SLC39A4, SLC39A5, SLC4A11, SLC51A, SLC6A12, SLFNL1, SLK, SMARCD3, SNRNP70, SPDYE6, SPTBN4, SRCIN1, SRGAP3, SRR, STMN1, STPG1, STRIP1, SUGCT, SUOX, SUPT3H, SYTL4, TBC1D15, TBP, TFDP2, THEMIS, THSD1, TICRR, TJAP1, TJP3, TLCD5, TMEM198, TMEM266, TMSB15B, TNFRSF10C, TPM1, TRAF1, TRAF3, TRIM45, TTN, UHRF1, ULK3, UPB1, UPF3B, VAMP1, WFIKKN1, WNT4, ZBTB48, ZBTB49, ZFYVE28, ZIK1, ZKSCAN7, ZNF18, ZNF2, ZNF222, ZNF385A, ZNF439, ZNF493, ZNF557, ZNF565, ZNF577, ZNF596, ZNF610, ZNF626, ZNF658, ZNF771, ZNF786, ZNF844

Column: 13073_2016_339_MOESM3_ESM.xls-LUAD_M-hugo_id
Genes (183): ACOT9, ADAMTS6, ADIPOR2, AKAP19, AMOTL1, AOX1, ATP6V1B1, ATP6V1G2, BAALC, BDKRB2, BDNF, BLNK, BTLA, BTN2A1, CA12, CACNB2, CARMIL2, CASS4, CCDC163, CCDC77, CCL28, CCR6, CCT6B, CCZ1B, CD1D, CD244, CD79B, CDC25A, CDH13, CELF2, CEP15, CHRNA10, CLCN4, CLSPN, COL13A1, COPB2, CPEB3, CSF2RA, CTF1, CYLD, DENND2C, DHX57, DNAAF3, DOK5, DUSP19, DZIP1, ELOVL7, ELP3, FAH, FAM110A, FBXW7, FGD4, FGF11, FGF14, FHL5, GARIN2, GATA3, GMEB1, GPER1, GPR161, GRIN2C, HES4, HGF, HMMR, HP, HVCN1, IRAG1, IREB2, JARID2, KATNAL1, KIF2C, KLHDC1, L3MBTL3, LGR6, LPAR5, LRRC34, LYNX1, LZIC, MACROH2A2, MAGED4B, MAP1LC3A, MAP7D2, MICB, MPZL3, MROH8, MTERF1, MTX3, MUTYH, MYNN, NAA35, NBPF3, NFKBID, NOMO2, NOX4, NPIPB5, NT5M, NUDT13, OSBPL6, OSR2, PBLD, PBX4, PCDH18, PDGFD, PFKM, PIH1D2, PLK4, PRH1, PRICKLE3, PRLR, PRR29, PRRT3, PTGER3, PTK2B, PUS7, RBIS, RGS4, RHEBL1, RIPOR3, RNF150, RNF24, RPL14, SARDH, SASS6, SCML1, SCN4B, SEPTIN1, SERPINB9, SERPINE2, SKAP2, SLC10A7, SLC25A18, SLC9A5, SMAD9, SMARCA2, SMPD3, SNAP25, SORBS1, SP4, SRC, SRGAP3, ST6GALNAC3, STAT4, STX2, SYPL2, TBC1D13, TBP, TCEANC, TESK2, TFPI2, TGFBR1, TGFBRAP1, TLR4, TMEM255A, TNFRSF10C, TNPO1, TNPO2, TRPC1, TTYH2, URGCP, VMO1, WASHC2A, WDR37, WDR47, ZBP1, ZBTB48, ZFAT, ZFP1, ZFP2, ZHX3, ZNF133, ZNF146, ZNF30, ZNF334, ZNF395, ZNF461, ZNF507, ZNF521, ZNF566, ZNF573, ZNF610, ZNF682, ZNF708, ZNF763

Column: 13073_2016_339_MOESM3_ESM.xls-LUAD_N-hugo_id
Genes (42): AGPS, AP4S1, ATP6V1G2, ATP8B3, AURKB, CDHR3, CHEK1, CHIC1, CHRNA10, CLK1, GPRASP3, GRHL3, HELLS, HOXD1, IBA57, IQCH, IRF4, ITIH4, LETM2, LGR4, MALT1, MAPT, MFAP3L, MS4A7, NEGR1, PCBP3, PRKCQ, PROCA1, RBMS3, RC3H1, RPL36A, SH2D4A, SMAD5, SMOC1, TGFBR3, TRMT9B, TTN, UHRF1, ZNF17, ZNF34, ZNF540, ZNF582

Column: 13073_2016_339_MOESM3_ESM.xls-LUAD_S-hugo_id
Genes (26): ADGRG5, AP4S1, ATP6V1G2, AURKB, C1QTNF7, DENND2C, GATA3, GRHL3, HES6, IDNK, IQCH, IRF4, LETM2, MFAP3L, NEGR1, PCBP3, RBMS3, SH2D4A, SHE, SPIB, SRGAP3, ZKSCAN7, ZNF17, ZNF34, ZNF43, ZNF540

Column: 13073_2016_339_MOESM3_ESM.xls-LUAD_T-hugo_id
Genes (72): ACOT7, ATP5MF, BDNF, C17orf67, CARD14, CD300LF, CDC25C, CHI3L2, CLK1, CLK4, CPM, CYP39A1, DENND2C, DNASE1L1, EMID1, FAM169A, FCRL2, FHL5, GATA3, GEMIN5, GPD1, HES6, IPCEF1, IQCH, IRAG2, IRF4, ITIH4, KLRK1, LETM2, LYNX1, MICB, MRPL42, MVB12B, MYBBP1A, PADI2, PAQR6, PCBP3, PIK3CG, PIP5K1B, POU2F3, QRICH2, RAB37, RASGRP4, RBMS3, RC3H1, RPL36A, SCN4B, SFTPA2, SH2D2A, SHE, SLC16A10, SLC43A3, SLC6A6, SPIB, SRGAP3, SULT1A3, SWT1, TBP, TGFBRAP1, TMEM169, TMEM266, URGCP, VAV1, WDR73, ZBP1, ZFP14, ZNF461, ZNF565, ZNF583, ZNF606, ZNF793, ZSCAN18

Column: 13073_2016_339_MOESM3_ESM.xls-LUSC_N-hugo_id
Genes (76): ACAN, ACTR3B, ADGRG2, B4GALT6, BRME1, CCNJ, CD226, CELF6, CEP126, CFD, CHAMP1, CNTD1, COL24A1, COLQ, CPEB4, CTCFL, DRC4, EDA, EGR3, EMCN, EOMES, ERAP2, FAM216A, FAXDC2, FBXO46, FCHO1, FOLR2, GCOM1, GDF9, GHDC, HDAC9, HVCN1, IBA57, IL1R2, ITPRIPL1, KCNAB3, KCNJ15, KIF27, KLF11, LAMA2, LAMA4, LINS1, LRCH2, LTB4R, MDM4, MLST8, NAGA, NCAM1, NEGR1, NKIRAS1, NOSTRIN, NPIPB5, PDE8B, PDGFD, PIEZO2, POC5, PPP1R16B, SFR1, SGCD, SGIP1, SHC4, SLAMF6, SP4, SPMIP4, SYNE3, THUMPD3, TIAM1, TMEM108, TMPRSS3, TRIM69, ULK3, USP2, WASHC4, WNT10B, ZFP37, ZNF619

Column: 13073_2016_339_MOESM3_ESM.xls-LUSC_S-hugo_id
Genes (19): ACTR3B, AK7, APOBEC3A, CD226, CDHR3, ECT2L, FAM110A, IL33, PARP2, PDE8B, PRAM1, PRG4, SRRM5, SYN1, TMPRSS3, TNFRSF10C, WNT10B, XRCC4, ZNF583

Column: 13073_2016_339_MOESM3_ESM.xls-LUSC_T-hugo_id
Genes (62): ACSM3, AGBL2, AGER, ANGPT1, ANK1, ANKRD36B, ARHGAP22, ARHGAP28, ARMCX3, B4GALNT1, BCAS1, CCDC163, CD200R1, CDHR3, CELF6, CHAMP1, CORIN, EDIL3, FAM110A, FBXO43, FKTN, FMO1, GBP3, GEN1, GJC1, GNG4, GPD1, GSKIP, HMMR, IL1B, IL33, IQCE, KCNJ15, LTF, MCTP2, MIER3, NADK, PAX8, PMEL, POU2F1, PRG4, PTGS1, RCAN2, RERG, RNMT, RRAD, SASS6, SLC15A2, SLC51A, SOCS5, SRGAP1, SYNE3, SYT15, TMCC3, TP73, TRIM46, TTBK2, TTN, XRCC4, ZKSCAN7, ZNF17, ZNF84

Column: 13073_2016_339_MOESM3_ESM.xls-OV_S-hugo_id
Genes (22): ARHGAP11B, ARL4A, CREB5, DEPDC7, DNASE1L1, EXO5, FBXL6, GAS7, HPS5, JAK2, MXRA8, OLFML1, PHF19, PIK3AP1, PTCH1, RIPK3, RORA, SIGLEC10, SLFN13, STEAP4, SUGCT, ZNF532

Column: 13073_2016_339_MOESM3_ESM.xls-PRAD_N-hugo_id
Genes (624): AASS, ABCA3, ABCA9, ABCB9, ABCC1, ABCD1, ABR, ACE, ACSL5, ACSS2, ACTL6A, ACTN1, ACVR1C, ADA2, ADAM12, ADAMTS9, ADAMTSL4, ADHFE1, ADIPOR2, AGO2, AGPAT3, ALPL, AMZ2, ANGPT2, ANGPTL1, ANKFY1, ANKRD28, ANKRD53, ANKS1B, ANO10, AP1B1, AP2B1, AP3S2, APLP2, APOBR, ARB2A, ARHGAP10, ARHGAP15, ARHGAP19, ARHGEF7, ARMC5, ARMC9, ARMCX1, ARMH3, ATAD2, ATG10, ATG4A, ATP2C2, ATP6V0A1, ATXN7L3, AURKB, B4GALNT1, BAALC, BABAM2, BAIAP3, BBS4, BCO2, BCS1L, BID, BMAL1, BMP4, BNIPL, BOLA2, BORCS8-MEF2B, BRME1, BTBD8, BTF3L4, BTK, BTRC, BUB1, C9orf43, CABYR, CACNB4, CAD, CAMTA2, CAPNS1, CASKIN2, CASP10, CASP9, CCDC120, CCDC148, CCDC171, CCDC66, CCDC88A, CCZ1B, CD101, CD209, CD22, CD4, CD72, CD79B, CD99L2, CDC42BPA, CDH13, CDK11B, CDK14, CDK16, CDKL3, CDKN3, CDON, CELF2, CENPM, CEP152, CEP68, CFD, CHAMP1, CHD1, CHEK1, CHM, CHPF2, CHRNA10, CHRNA2, CHST15, CLCN5, CLCN7, CLDN11, CLEC7A, CLHC1, COG4, COLEC11, COPB2, CPNE3, CPNE4, CPSF3, CRACD, CRTAP, CSAD, CSE1L, CSF2RA, CSF3R, CTNNBL1, CUL2, CUX1, CWF19L1, CYB5R5, CYP46A1, CYTH3, DAGLB, DAPK1, DBF4, DCLK2, DDIAS, DENND1A, DGKA, DGKD, DHX35, DHX57, DNAAF5, DNAI7, DNAJC27, DNAL1, DNMBP, DNMT3B, DOCK2, DOLPP1, DPH6, DPP3, DRC3, DTL, DTX3L, DUSP19, DYNLT5, EBF1, ECM2, EDA, EDA2R, EDC4, EGR3, ELAVL2, ELOVL7, EMB, EME1, ENO3, ERC1, ERC2, ERLIN1, ESR2, EXD3, EXOC2, EXOC4, EXOC6, EZH1, EZH2, FAABTP, FAM111A, FAM161A, FAM219A, FANK1, FBXO24, FBXO43, FBXW2, FBXW7, FCGR1A, FCGR3A, FCHO1, FER, FGF11, FGFR4, FGGY, FKTN, FMO3, FNTB, FRS2, FTO, G2E3, GALNT6, GAPVD1, GCNT1, GDPD5, GFRA1, GFRA2, GINS3, GK5, GMEB2, GMFB, GNB1L, GNE, GOLGA1, GPHRA, GPR135, GPR155, GPR162, GPT, GSKIP, GSPT1, GTF2IRD2B, HDAC6, HEATR6, HELLS, HEXIM2, HIF3A, HLF, HMBOX1, HMMR, HNRNPA3, HOXB6, HR, HSPA12B, HVCN1, IARS1, ICA1L, IDNK, IDO1, IDUA, IFT172, IL18R1, IL1RAP, IL21R, IL4I1, INPP4A, INTS6L, INTS7, INTS9, IP6K1, IRAG2, IRAK4, ITGB4, ITGBL1, ITIH4, JARID2, KANSL1, KAT7, KCNAB2, KCNH6, KCNIP4, KCNRG, KDM4B, KIAA0040, KIAA0319L, KIF11, KIF15, KIF17, KIF1A, KIF23, KIF2C, KIF3B, KLF11, KPNA6, KREMEN1, KRT80, LANCL1, LARS1, LARS2, LCP1, LCP2, LEKR1, LIG4, LILRB2, LILRB4, LIMS1, LMAN1L, LMX1B, LPCAT3, LPIN3, LRRC75A, LRSAM1, LRWD1, MAGED1, MAP3K12, MAP3K13, MAP4, MAP4K1, MAPKAP1, MATK, MCMBP, MDH1B, MDM2, MFAP2, MFAP3, MID1, MLC1, MLH3, MME, MOB3A, MOGAT2, MON2, MPP2, MROH7, MSMO1, MTERF1, MTMR9, MX2, MYBL1, MYO15A, MYO18A, MYO1G, MYOCD, N4BP3, NAA35, NAA40, NAT10, NBEA, NCAPD2, NCAPH, NCDN, NDUFA9, NDUFAF7, NEK6, NELL2, NF2, NLRC4, NLRP3, NME2, NME6, NOL4, NOMO2, NOS3, NPIPB5, NPLOC4, NRF1, NRP2, NTN5, NUBPL, NUDT6, NUF2, NUSAP1, NXPE3, ORAI2, ORC1, OSBPL3, P2RY6, PAFAH1B1, PAK1, PALM2AKAP2, PARN, PARPBP, PBX1, PCDHGA3, PCYOX1L, PDCD1, PDE1B, PDLIM7, PDXDC1, PFDN6, PGF, PHRF1, PIGG, PIMREG, PIP5K1B, PKM, PLEC, PLEKHN1, PLIN1, PLXNA1, PODNL1, POLE2, POLK, POLN, POR, POU2F2, PPARA, PPARG, PPME1, PPP1R16A, PPP1R3F, PPP2R2B, PPP6R3, PRLR, PRR19, PRR4, PRR5-ARHGAP8, PRSS53, PSMC3IP, PTBP1, PTBP3, PTCH2, PTK6, PTPN23, PTPN3, PTPN7, PTPRA, RAB2B, RABEPK, RABGAP1, RAD52, RAD54L, RAI14, RANBP17, RASAL2, RASGRP2, RASGRP4, RASSF2, RAVER2, RBM24, RBPJ, RBSN, RC3H1, RGPD6, RIN3, RINL, RIPK3, RNASEL, RNF112, RNF216, RNF43, RNF6, RNMT, RPGRIP1, RPL22L1, RPS27A, RPS6KA1, RPS6KC1, RPTOR, S100A16, SAMD9L, SASS6, SCAF4, SCARB2, SCMH1, SCRIB, SCUBE3, SEC61A1, SECISBP2, SEL1L3, SELL, SEMA3B, SEMA6A, SEMA6D, SEPHS1, SEPTIN3, SFTPA2, SGMS2, SGPL1, SGSM1, SH2D2A, SH2D4A, SH3BGR, SH3BP4, SH3TC2, SIGLEC10, SKA1, SKA3, SKIC2, SLA2, SLC11A1, SLC11A2, SLC16A5, SLC19A1, SLC20A2, SLC25A22, SLC26A4, SLC2A5, SLC37A2, SLC39A10, SLC4A11, SLC8A2, SLC9A1, SLC9A5, SLCO5A1, SMAD5, SMC4, SMN2, SMTN, SND1, SOS1, SOX15, SOX5, SOX6, SPAG8, SPATA6L, SPATA9, SPDYA, SPECC1, SPIRE1, SRGAP1, SRP68, ST6GALNAC3, ST7L, STON1, STX16, STX1A, STX2, SUFU, SYT2, SYTL5, TACR2, TARP, TASOR, TBC1D1, TBC1D13, TBC1D14, TBC1D3H, TBC1D8, TBL1XR1, TBXA2R, TDP1, TDRD7, TECPR2, TET2, TEX14, TEX261, TFPI2, TFRC, THAP3, THOC5, THOP1, THUMPD3, TJP3, TLE6, TLK1, TLR9, TM9SF4, TMCC1, TMEM135, TMEM45A, TMEM80, TMEM94, TMPRSS3, TNFRSF1B, TNS2, TOM1L2, TPM1, TPRG1, TRAF3, TRAPPC2, TRIM11, TRIM6, TRMT9B, TRPC4AP, TTC21A, TTC23, TTC23L, TTC27, TTC3, TTC7A, TTC7B, TTYH1, TUBA8, TUBGCP2, TYK2, UBAP2, UPF1, UROS, USP7, VARS1, VAV1, VCL, VPS13A, VPS13D, VPS29, VWA5B2, WARS2, WASHC2A, WDHD1, WDR5, WDR62, WDR74, WWC2, WWC3, XPO7, XRCC6, XRRA1, YES1, YPEL4, ZBTB40, ZCCHC7, ZDHHC13, ZDHHC5, ZFP37, ZFYVE1, ZHX3, ZNF146, ZNF180, ZNF205, ZNF215, ZNF219, ZNF260, ZNF274, ZNF34, ZNF343, ZNF398, ZNF415, ZNF500, ZNF532, ZNF566, ZNF573, ZNF615, ZNF658, ZNF662, ZNF768, ZNF839, ZSCAN2, ZSCAN29, ZWILCH

Column: 13073_2016_339_MOESM3_ESM.xls-PRAD_T-hugo_id
Genes (44): AHRR, AKR1C2, ALDH1L2, ANGPT2, APOL4, ASIC3, AURKA, BCO2, BORA, CD53, CD72, CDH13, CENPM, CIB2, GP6, HCK, IGFALS, IL11, KLF11, LCK, LIMS1, MS4A7, MYBL2, NOMO2, NTF3, PEG3, PLA2R1, POU2F2, PPEF1, PRDM16, PRIMPOL, RGS11, SAAL1, SCIMP, SLC35F3, SLC3A1, SPIN2B, TMEM139, TPRG1, VASH2, ZBTB22, ZNF19, ZNF215, ZNF521

Column: 13073_2016_339_MOESM3_ESM.xls-SKCM_M-hugo_id
Genes (637): AASS, ABCC3, ABCC9, ABCG1, ABCG2, ACKR4, ACSL5, ACVR2A, ACVRL1, ADAMTS10, ADAP2, ADGRA2, ADGRF5, ADORA2A, AGL, AGO1, AGPAT1, AKAP1, ALDH1A1, ALDH1A3, ALDH3A2, ALG2, ALS2CL, AMD1, AMPD3, ANKMY1, ANKRD26, ANKRD36, ANKRD50, AP4S1, APC, APOL4, APPBP2, ARFGEF2, ARHGAP21, ARHGAP22, ARHGAP24, ARHGAP25, ARHGAP32, ARHGAP4, ARHGAP42, ARHGAP5, ARHGAP9, ARHGEF15, ARHGEF26, ARHGEF28, ARHGEF7, ARID2, ARIH2, ARL5A, ARMCX2, ARPP19, ASPN, ATE1, ATF2, ATG16L1, ATOSA, ATP6V1C2, ATP9A, AURKC, B4GALT6, BAALC, BAG2, BAZ2A, BBX, BICRAL, BIN2, BMF, BMP4, BRAP, BRD8, BRWD3, BTBD9, BTK, BTN3A1, BTRC, C12orf76, C3orf18, C5orf24, CA12, CABYR, CACNA1C, CACNA1H, CACNA2D4, CAMKK1, CAND2, CASP10, CASZ1, CBLB, CBS, CCDC102B, CCDC69, CCDC91, CCNC, CD1D, CD209, CD300A, CD33, CD36, CD48, CD72, CD79B, CD84, CD86, CDADC1, CDCA2, CDK14, CDK19, CDON, CENPI, CEP350, CHD3, CHEK2, CLDN7, CLEC4A, CLHC1, CLK1, CLP1, CMKLR1, CMTR2, CNOT7, CNOT8, COASY, COG3, COL14A1, COL5A2, COL6A3, COL8A2, COLGALT2, COMT, CPNE8, CPT1C, CREB3L2, CRTAP, CRY2, CSF3R, CYBB, CYLD, CYTH4, DCAF10, DCAF17, DCAF4, DCLRE1C, DDX17, DDX3X, DDX6, DENND3, DFFB, DHX32, DHX33, DHX35, DIO2, DIP2B, DMD, DNAJB4, DNAJC3, DNALI1, DNM3, DNMT3B, DOCK11, DOCK2, DOCK4, DOCK8, DOK1, DOK2, DPEP2, DPH6, DRAM2, DSC2, DSP, DSTYK, DUS4L, DUSP23, DYNC1LI2, DYNC2H1, EBF1, ECM2, ECT2, EDARADD, EDNRA, EGR2, EGR3, ELMO1, ELMOD3, ELN, ELP3, EMB, EMCN, ENDOV, ENO3, ENOPH1, ENTPD1, EOGT, EPB41L4A, EPS8, ESM1, ESRP2, EXOC5, FADS2, FAM111B, FAM13A, FAM193A, FAM222B, FAM53C, FAM86B1, FAT2, FBN1, FBP1, FBXL16, FCGR1A, FCGR3A, FCHSD2, FCMR, FCRLB, FER, FERRY3, FGD2, FGD5, FGD6, FGR, FIGNL1, FKBP1B, FOLR2, FOXK1, FRMD6, FRS2, GAB3, GARIN2, GAS7, GATA2, GBP5, GCNT1, GIT2, GNA13, GNB4, GNS, GPER1, GPR68, GPR85, GPSM1, GRAMD2B, GRAMD4, GRK3, GRTP1, GSTA4, GSTCD, GUCY1A1, HACE1, HAUS2, HAUS6, HDAC9, HDX, HECTD2, HEPH, HINT3, HIPK1, HK3, HMGCS1, HMMR, HOXB3, HOXB6, HPSE, HROB, HSPA12B, HVCN1, IARS1, IBTK, ICAM2, IFT81, IGF2BP3, IL10RA, IL1RN, IL20RB, IL2RG, INPP5B, IPCEF1, IRAG1, IRAG2, IRAK3, IRF8, ITGA10, ITGA2, ITGAL, ITGAM, ITGB2, ITGB4, ITIH5, JAK1, JAM2, JAML, JDP2, KATNAL1, KCNAB1, KCNK7, KCNN2, KCTD20, KCTD3, KDM3A, KDM4B, KDM7A, KIF11, KIF15, KIF21B, KIF5C, KIFC3, KLF8, KLHL12, KLHL24, KLHL8, KPNA6, KRT10, LAIR1, LAMB3, LANCL1, LAT2, LCA5, LCK, LCP1, LCP2, LILRB4, LILRB5, LIMCH1, LIN54, LMO2, LRIG3, LRRC75A, LRRC8D, LRRCC1, LRRK2, LSP1, LTB4R, LYNX1, LYPD5, MAD1L1, MAP4K3, MARCHF7, MCF2L, MDM2, MECOM, MED4, MEF2D, MEIS2, MELK, MERTK, MET, MFAP2, MIA2, MICB, MINDY2, MLLT3, MLST8, MOB2, MOK, MON1A, MORC4, MORN1, MPPE1, MRRF, MSL2, MSR1, MTA1, MTFR2, MTRR, MYBL1, MYH11, MYO1G, MYOF, NAE1, NAPB, NAPG, NAV1, NCF2, NCKAP1L, NCS1, NDC1, NDRG2, NDRG4, NDUFAF6, NDUFAF7, NEDD1, NEMP1, NET1, NFATC2IP, NFIA, NFIB, NIPSNAP1, NLRX1, NMD3, NPLOC4, NPR1, NR1H3, NR5A2, NSF, NT5E, NUBPL, NUF2, NUP155, NVL, OLFML2A, OLFML2B, OPA1, OPHN1, OTUD4, PADI2, PAICS, PALS1, PAQR3, PARP11, PARP8, PAXBP1, PDCD1LG2, PDE1B, PDE4A, PDE5A, PDGFC, PDK4, PDZD4, PEAR1, PGAP3, PGPEP1, PHACTR2, PHF3, PHIP, PHTF2, PIGB, PIK3AP1, PIK3C2A, PIK3CD, PIK3IP1, PIK3R1, PIK3R3, PIK3R5, PIP4K2A, PITPNA, PKN2, PLCB1, PLCB2, PLEC, PLXDC1, PMS1, POLQ, POLR1B, POLR3E, POP1, POSTN, POT1, POU2F2, PPFIA4, PPP1R16B, PPP2R3A, PRICKLE3, PRKAB2, PRKCI, PRR16, PRXL2A, PTK2B, PTPN6, PXYLP1, RAI2, RAMP3, RAP1B, RARB, RARG, RASGRP3, RASGRP4, RASL12, RASSF4, RASSF5, RBL2, RBM33, RBMS3, RC3H1, RCSD1, RDX, REEP2, RETREG3, RGL1, RGS19, RIN2, RNF150, RNF216, RNMT, RPRD1B, RRN3, RSPH3, RUFY2, S100A16, S100PBP, S1PR1, SAAL1, SACM1L, SAMSN1, SASH1, SCARF1, SCIMP, SCN4B, SCOC, SCRN1, SCUBE3, SDK1, SEC24A, SEL1L3, SELL, SEMA4A, SEMA4F, SEMA5B, SEMA7A, SENP5, SENP7, SEPSECS, SEPTIN1, SERPINB9, SETD9, SETDB2, SFMBT2, SFXN5, SGPL1, SH2D2A, SH2D3C, SH3D19, SH3KBP1, SHC4, SHMT1, SIGIRR, SIGLEC1, SIGLEC10, SIN3A, SIN3B, SKA1, SKAP2, SLC11A1, SLC15A2, SLC16A10, SLC16A4, SLC20A2, SLC25A24, SLC29A4, SLC2A5, SLC30A6, SLC35D4, SLC37A2, SLC39A10, SLC44A2, SLC47A1, SLC4A7, SLC6A6, SLC7A8, SLC8A1, SLCO2B1, SLCO4A1, SLF1, SLFN13, SMAD5, SMAGP, SMARCAD1, SMARCC1, SMC2, SMPD3, SNRK, SOCS6, SORBS2, SORL1, SPIN2B, SPINT1, ST6GALNAC3, STARD13, STEAP4, STK35, STK4, STRA6, STX17, STYX, SULF1, SUOX, SYK, SYNE1, SYNE3, SYP, SYT17, SYTL3, TAGAP, TANC2, TAOK3, TAPT1, TASOR, TBC1D19, TBC1D22B, TBC1D25, TBXAS1, TCF4, TDP2, TECPR2, TEK, TENM4, TENT4A, TET2, TFPI, TGDS, TGFBR1, TGFBR3, THBS1, TIE1, TLE2, TLR4, TM6SF1, TMC4, TMCC1, TMEM108, TMEM132A, TMEM135, TMEM170A, TMEM245, TMEM254, TMEM45A, TMEM79, TMOD1, TMOD2, TMTC2, TNKS, TNPO1, TNPO2, TOPORS, TOX2, TPK1, TPM4, TRAF1, TRAF5, TRIM13, TRIM5, TRIT1, TRMT10A, TRPS1, TSC1, TTC19, VXN, ZBED8L, ZFAND4

Column: 13073_2016_339_MOESM3_ESM.xls-THCA_N-hugo_id
Genes (43): ATP2C2, CEACAM1, CEP15, CLCF1, CRISPLD2, CYP2S1, CYP46A1, DUSP19, FCHO1, FGF1, FOXM1, GRIN2C, HJURP, HLA-G, ICAM4, IL18, IL4I1, ITGBL1, KCNQ3, LPAR5, LYNX1, MMP19, MYBL1, MYO1G, NEB, NEDD4L, NOSTRIN, NT5M, PEG3, PLAC8, PRDM16, PTGS2, RIPOR3, RNF157, SLA, SLC9A5, STAT4, TMEM79, TRMT10A, TUBB3, WNT4, XKRX, YPEL4
